Paper: PMC9886283 (part 216 of 238)
Gene lists read by software from the paper's tables and supplementary files (Rummagene). Names were converted to human gene symbols, whatever the organism studied; row order is not kept.

Column: Table1.XLSX-target_module_dn_symbol-Unnamed_181
Caption: Click here for additional data file
Genes (2491): AACS AARS1 AATF ABCA7 ABCC1 ABCC4 ABCD1 ABHD10 ABHD17A ABHD4 ABHD6 ABI1 ABI2 ABL1 ABLIM3 ABRAXAS2 ACADSB ACADVL ACAN ACAP1 ACAT1 ACAT2 ACHE ACKR3 ACLY ACO1 ACOT8 ACP5 ACSS3 ACTB ACTC1 ACTL6B ACTN2 ACTN3 ACTR10 ACTR1A ACVR1 ACVRL1 ADAM11 ADAMTS6 ADCY2 ADCY3 ADD2 ADGRB1 ADGRF5 ADGRG2 ADGRL1 ADGRL3 ADGRL4 ADH5 ADM2 ADNP2 ADO ADORA2B ADRA2C AFG2B AFG3L2 AGA AGFG1 AGPAT1 AGPAT4 AHCYL2 AHI1 AIMP2 AK1 AK2 AKAP10 AKAP7 AKAP9 AKIRIN1 AKR1A1 AKR1B10 AKR7A2 AKT1 ALAS1 ALCAM ALDH18A1 ALDH1A1 ALDH3B1 ALDH6A1 ALDH7A1 ALDH9A1 ALDOA ALG6 ALOX12 ALPK1 AMBRA1 AMD1 AMDHD2 AMOT AMOTL2 AMPD1 ANAPC5 ANGEL2 ANGPT2 ANGPTL2 ANGPTL4 ANGPTL7 ANK2 ANKEF1 ANKMY1 ANKRD12 ANKRD27 ANKRD36 ANO10 ANO2 ANP32B ANPEP ANXA1 ANXA2 ANXA3 ANXA5 ANXA6 ANXA7 AP2A2 AP2B1 AP2S1 AP3B2 AP4S1 APAF1 APOBEC3C APOBR APOL2 APOO APRT AQP4 AQP7 AR ARC ARF5 ARFGAP1 ARFIP1 ARFIP2 ARG2 ARHGAP1 ARHGAP11A ARHGAP19 ARHGDIB ARHGEF10L ARHGEF2 ARID3B ARL1 ARL4C ARL5A ARL6IP1 ARL6IP4 ARL6IP5 ARMC6 ARMC9 ARMCX1 ARMCX2 ARMCX4 ARMCX5 ARMH3 ARNT2 ARPC1A ARPC5 ARPC5L ARPP19 ARSA ARSD ASAH1 ASAP2 ASAP3 ASB9 ASF1A ASF1B ASH2L ASIC2 ASPH ASPM ASPSCR1 ASXL1 ASXL2 ATF1 ATF3 ATG14 ATOX1 ATP10B ATP13A3 ATP1A2 ATP1B1 ATP1B3 ATP2A3 ATP2B1 ATP2B2 ATP5F1A ATP5F1B ATP5F1C ATP5F1E ATP5MC1 ATP5MC2 ATP5MG ATP5PD ATP6V0B ATP6V0E1 ATP6V0E2 ATP6V1D ATPAF2 ATR ATRAID ATRNL1 ATXN2L AUP1 AVPI1 AVPR1A AZGP1 B3GALNT1 B3GALT2 B3GALT4 B3GAT3 B3GNT3 B4GALT2 B4GALT4 B9D2 BAALC BAAT BAD BAG3 BAIAP2 BAIAP3 BAK1 BANP BASP1 BATF3 BBC3 BBIP1 BBLN BCAS2 BCCIP BCL10 BCL2L10 BCS1L BEAN1 BEGAIN BEST1 BICD1 BIK BIN1 BIN3 BIRC5 BLK BLMH BLVRA BMAL2 BMP1 BMP2K BNC1 BNC2 BNIP3L BPHL BRCC3 BRD2 BRD4 BRD8 BRD9 BRINP1 BRSK2 BRWD1 BTBD1 BTG2 BTG3 BTN3A1 BUB1B BUD23 BUD31 BZW2 C17orf75 C19orf53 C1GALT1 C1GALT1C1 C1QB C1QBP C1orf21 C21orf91 CA6 CA8 CA9 CAB39L CACNA1D CACNA1H CACNA1I CACNA2D2 CACNG2 CADM4 CAMK1D CAMP CAMSAP2 CAMTA2 CANT1 CANX CAP1 CAPG CAPN6 CAPRIN1 CAPZA2 CAPZB CARS1 CASC3 CASP5 CASP7 CASQ1 CASS4 CBFB CBR1 CBX3 CBX4 CBX5 CBX6 CBX7 CBX8 CCDC121 CCDC15 CCDC25 CCDC47 CCDC69 CCDC86 CCDC9 CCDC90B CCDC92 CCIN CCN5 CCNB1 CCNB1IP1 CCNB2 CCNC CCND1 CCNI CCPG1 CCR4 CCRL2 CCT4 CCT5 CCT6A CCT7 CD151 CD19 CD226 CD320 CD3E CD44 CD52 CD53 CD55 CD81 CD83 CD8A CD9 CD93 CDC20 CDC23 CDC25B CDC27 CDC45 CDCA8 CDH20 CDK1 CDK18 CDK2AP1 CDK2AP2 CDK4 CDKL1 CDKL2 CDKN1A CDKN1B CDKN3 CEBPB CEBPZ CELSR1 CEMIP2 CENPC CENPF CENPM CENPN CENPT CEP112 CEP131 CEP135 CEP15 CEP162 CEP192 CEP295 CEP55 CEP72 CEP83 CEP97 CEPT1 CERK CETN2 CFAP69 CFAP74 CGGBP1 CHAF1B CHCHD3 CHD5 CHM CHMP2B CHMP4A CHMP7 CHRNB1 CHSY1 CIB1 CINP CISH CIT CKAP2 CKAP5 CKB CKLF CKS2 CLASP2 CLASRP CLCF1 CLCN6 CLCN7 CLDN11 CLGN CLIC1 CLIC4 CLINT1 CLN8 CLOCK CLSTN2 CLTB CLTC CLUH CMA1 CNDP2 CNGA1 CNIH1 CNKSR1 CNN2 CNNM1 CNOT7 CNOT9 CNR2 COA1 COA3 COASY COG4 COL14A1 COL17A1 COL4A4 COL4A6 COL5A2 COL8A2 COL9A2 COLGALT1 COMMD4 COMMD9 COPB1 COPE COPG1 COPS3 COPS4 COPS5 COPS6 COQ2 COQ4 CORO1A CORO1B COTL1 COX16 COX5A COX5B COX6B1 COX7A1 COX7C COX8A CPE CPLANE1 CPLX2 CPNE1 CPNE3 CPNE7 CRABP1 CRB1 CREBZF CRELD2 CRK CRLF1 CRTAP CRY2 CRYL1 CSDC2 CSE1L CSF2RA CSNK1D CSRP1 CST3 CSTB CTIF CTNND1 CTNS CTSA CTSF CTSL CTSS CTTN CUL4A CUL7 CUX2 CWC25 CWH43 CXCL9 CXCR2 CYB5B CYB5R3 CYC1 CYFIP1 CYP11A1 CYP1B1 CYP2D6 CYP3A4 CYP4F12 CYTH1 CYTH2 CYTH3 CYTIP CZIB DAAM2 DAD1 DAG1 DAGLA DARS1 DARS2 DCAF1 DCAF8 DCTPP1 DCUN1D2 DCX DDAH1 DDAH2 DDHD2 DDX1 DDX10 DDX24 DDX39A DDX3Y DDX46 DDX5 DDX60 DEAF1 DECR1 DECR2 DEGS1 DEK DENND2B DENND2D DENND6B DENR DERA DERL2 DES DEXI DFFB DGCR2 DGKA DHCR24 DHFR DHODH DHRS12 DHRS7B DHX15 DHX32 DIMT1 DIP2A DIP2C DKK2 DLD DLG2 DLGAP1 DMAC2 DMAC2L DMPK DNAAF5 DNAH17 DNAH6 DNAI4 DNAJA1 DNAJA3 DNAJB4 DNAJB5 DNAJC24 DNAJC28 DNAJC4 DNAJC8 DNAJC9 DNASE2 DNM2 DNMT3A DNPEP DOCK3 DOCK4 DOCK5 DOK3 DOLK DPEP2 DPH2 DPM2 DPP6 DPYD DRAM1 DRAP1 DRC3 DRC8 DRG1 DRICH1 DSTYK DTL DTX3 DUSP11 DUSP2 DYNLL1 DYNLT3 DYRK1A EBAG9 EBLN2 EBP ECHS1 ECI2 ECSIT EDA EDC4 EDF1 EDNRA EED EEF1B2 EEF1D EEF2 EEIG1 EFNB1 EFNB3 EGFL6 EGLN1 EGR4 EHD2 EHMT2 EIF2B5 EIF2S3 EIF3B EIF3F EIF3G EIF3I EIF3K EIF3M EIF4A1 EIF4B EIF4EBP1 EIF5A EIF5B EIF6 ELAVL1 ELK3 ELMO2 ELOVL1 ELOVL6 EMC1 EMCN EMILIN1 EN1 ENOPH1 ENPP2 ENTPD7 ENTREP1 EP400 EPAS1 EPB41L2 EPB41L4A EPM2A EPS15 EPS15L1 ERAL1 ERAP1 ERBB2 ERBB4 ERCC2 ERCC5 ERGIC3 ERI2 ERMAP ERMP1 ERN1 ESM1 ESPL1 ESRP2 ESYT1 ETNK1 ETV1 EVI2A EXOG EXOSC2 EXOSC4 EXOSC9 EYA3 EZH1 EZH2 F10 FAAP100 FABP4 FABP5 FADD FADS1 FAM111A FAM117A FAM120A FAM131B FAM149B1 FAM162A FAM168A FAM20B FAM216A FANCI FARSA FASTKD4 FASTKD5 FAXDC2 FBLN1 FBLN5 FBN1 FBXL15 FBXL7 FBXO28 FBXO41 FBXO42 FBXO7 FBXO9 FCGR2C FCMR FDFT1 FEM1B FEN1 FGD6 FGF14 FGFR1 FH FHL2 FIBP FILIP1L FIRRM FJX1 FKBP11 FKBP14 FKBP1A FKBP3 FKBP4 FKTN FLOT2 FMNL1 FOLR1 FOLR3 FOSL1 FOSL2 FOXC2 FOXF2 FOXG1 FOXJ3 FOXK2 FOXM1 FOXN1 FOXN2 FRAT1 FRMPD1 FSTL1 FUT1 FXN FXYD7 FYCO1 FZD1 FZD5 FZD6 G6PC3 GAB1 GABBR1 GABRA5 GABRD GABRG3 GADD45GIP1 GAGE1 GALE GALK1 GALNT12 GALNT14 GALNT2 GAP43 GAR1 GART GAS6 GATA6 GBF1 GBX2 GCAT GCFC2 GCH1 GCHFR GCLC GCN1 GDF10 GDI2 GEMIN2 GFPT1 GFUS GGA2 GGCT GGCX GGNBP2 GID4 GINS2 GJA1 GLA GLOD4 GLRX GLRX3 GLRX5 GLS GLT8D1 GLT8D2 GMDS GMFB GMNN GMPPA GNAS GNAZ GNB1 GNB2 GNE GNG12 GNPDA1 GNRH1 GOLGA1 GOLGA7 GOLM1 GON4L GORASP2 GOSR2 GOT1 GPATCH1 GPATCH8 GPD1L GPI GPKOW GPN1 GPN3 GPR132 GPR135 GPR161 GPR19 GPR20 GPR37L1 GPR39 GPR63 GPRASP3 GPS1 GRAMD1B GRAMD4 GRB7 GREM1 GRHL2 GRIA4 GRIK4 GRM5 GRN GRSF1 GSAP GSDMD GSPT1 GSPT2 GSR GSS GTF2A2 GTF2H4 GTF2H5 GTPBP1 GUCY1B1 GUK1 GYS1 H1-10 H1-3 H2AC25 H2AZ1 H2BC9 H3-3B HACD2 HACD3 HACL2 HADHA HAND2 HAPLN2 HAT1 HAUS4 HAUS6 HAX1 HDAC1 HDAC3 HDAC9 HDDC2 HDLBP HECA HERC4 HERC5 HERPUD1 HFE HIBCH HIF1A HIF3A HILPDA HIP1 HJURP HK3 HLA-C HLA-DOA HLA-E HLTF HLX HMG20A HMG20B HMGB2 HMGCR HMGCS1 HMGN2 HMGN3 HMGXB3 HMMR HNRNPA0 HNRNPA1 HNRNPA2B1 HNRNPC HNRNPD HNRNPH1 HNRNPL HNRNPUL1 HOXB7 HOXD10 HOXD11 HOXD3 HP1BP3 HPS6 HPSE HRH1 HRH3 HS1BP3 HS6ST1 HSD17B3 HSD17B8 HSDL2 HSF2 HSP90B1 HSPA14 HSPA4 HSPA8 HSPB1 HSPB3 HSPD1 HSPE1 HTATIP2 HTR2A HTRA1 HYAL1 HYI IARS1 ICE1 ICMT ICOSLG IDUA IER2 IFFO1 IFIT5 IFITM3 IFNGR2 IFT22 IFT25 IFT74 IFT81 IGF2R IGFBP2 IGFBP4 IGSF3 IGSF9B IKBKB IL10RA IL15RA IL17RB IL1RN IL20RA IL36G IL36R IMPA1 IMPA2 IMPDH2 INCENP ING4 INHBA INPP1 INPP5J INSIG1 INSM1 INTS9 INVS IQCE IQSEC2 IRAK4 IRF1 IRF7 ISOC1 ITGA2 ITGA9 ITGB1BP1 ITGB3BP ITIH2 ITIH3 ITM2B ITPKB ITSN1 IVNS1ABP JADE1 JADE2 JAK1 JARID2 JHY JPT1 JUN JUND KALRN KANSL2 KAT2B KAT5 KAT6A KAT7 KBTBD11 KCMF1 KCNAB3 KCNC4 KCND3 KCNH2 KCNH6 KCNIP1 KCNJ2 KCNJ8 KCNK5 KCNMA1 KCNMB2 KCNMB3 KCNMB4 KCNN3 KCNN4 KCNQ2 KCNV1 KCTD14 KCTD15 KCTD17 KCTD9 KDELR1 KDELR2 KDELR3 KDM1A KDM3A KDM4A KDM4D KDM5A KDM5B KDM6A KDM8 KDR KEAP1 KHDC4 KHDRBS1 KHDRBS2 KHSRP KIAA0232 KIAA0319 KIAA0586 KIDINS220 KIF14 KIF15 KIF16B KIF17 KIF18A KIF20A KIF20B KIF23 KIF2C KIF4A KLC1 KLF11 KLF2 KLF8 KLHDC10 KLHDC3 KLHL18 KLHL26 KLK1 KMT2B KNL1 KPNA2 KPNB1 KRR1 KRT1 KRT10 KRT32 KRT37 LAMTOR2 LAMTOR3 LAPTM4A LARP4 LARS1 LATS1 LCMT1 LDHA LDHB LDLR LFNG LGALS4 LGALSL LGI1 LHPP LHX2 LIG1 LILRB5 LIMA1 LIMD2 LIN37 LIN7B LIPG LLGL1 LMNA LMNB2 LMO3 LMOD1 LMTK2 LPAR1 LPAR6 LPIN1 LPIN2 LPP LRCH4 LRIG2 LRP10 LRP12 LRP2 LRRC20 LRRC23 LRRC47 LRRC59 LRRN2 LSM14A LSM14B LSM3 LSM4 LSM6 LSM8 LSR LY6H LYPLA1 MACF1 MAD2L1 MAEA MAFF MAGED1 MAGEL2 MAGI2 MALT1 MAP1LC3B MAP2K3 MAP2K6 MAP2K7 MAP3K3 MAP3K9 MAP4K1 MAP7D3 MAPK6 MAPK8IP1 MAPKAP1 MAPKAPK2 MARCKSL1 MAST1 MAST2 MAT2A MAT2B MAVS MBIP MBTD1 MC4R MCAT MCCC2 MCM2 MCM4 MCOLN3 MCTP2 ME1 MEAF6 MED15 MED16 MED20 MED22 MED24 MED28 MED6 MED7 MEGF6 MEIS2 MELK MEST METAP1 METTL25B METTL4 METTL5 MFF MGAT2 MGAT4C MGST2 MGST3 MIA3 MID2 MIER2 MIF MIS12 MITF MKI67 MKNK1 MKRN2 MKS1 MLH1 MLLT10 MLX MMP2 MMP27 MMP9 MNX1 MOB3B MOBP MOCS1 MOCS2 MOK MON1B MORC4 MORF4L1 MORF4L2 MPC1 MPC2 MPDU1 MPP2 MPRIP MPST MPZ MR1 MRFAP1L1 MRM1 MRPL11 MRPL12 MRPL16 MRPL17 MRPL23 MRPL24 MRPL3 MRPL35 MRPL39 MRPL46 MRPL57 MRPS16 MRPS18A MRPS22 MRPS31 MRPS33 MRPS35 MRPS7 MRTFA MSH6 MSL1 MSRB2 MST1 MSX1 MT1F MTCH2 MTFR1 MTHFD2 MTHFD2L MTM1 MTMR14 MTMR4 MTO1 MTR MTSS1 MUL1 MYC MYCBP MYCT1 MYF5 MYH11 MYL12B MYNN MYO15B MYO19 MYO1C MYOM1 MYOZ2 N4BP1 N4BP2L2 NAA50 NAAA NAB1 NABP1 NAGA NAIP NANS NAP1L1 NAP1L4 NAT9 NCAPG NCAPG2 NCAPH NCBP1 NCF2 NCF4 NCOA2 NCOA4 NCR3 NDE1 NDP NDUFA3 NDUFA8 NDUFB2 NDUFB3 NDUFS8 NDUFV1 NECAP1 NECTIN2 NEIL3 NEK1 NEK11 NEK7 NELFB NEMF NENF NES NET1 NETO2 NEU3 NEUROD6 NF2 NFATC4 NFKBIA NFKBIB NFS1 NGDN NHEJ1 NHP2 NINJ1 NINL NIPA2 NIPSNAP1 NIT1 NIT2 NKG7 NKIRAS2 NLGN1 NMB NMD3 NME4 NMI NMT2 NOAZFP NOC2L NOC3L NOC4L NOL11 NOLC1 NOP10 NOP56 NOVA2 NPC2 NPDC1 NPM3 NPR2 NPTX2 NPY1R NQO1 NR0B2 NR2E1 NR4A3 NRAS NRBF2 NRCAM NRDC NRG2 NRGN NRP2 NSD2 NSUN5 NT5C NT5DC2 NT5DC3 NUCB2 NUDC NUDCD3 NUDT1 NUDT13 NUMA1 NUP155 NUP205 NUP58 NUP85 NUP88 NUSAP1 OAS1 OAS3 OCA2 ODC1 ODF2 OFD1 OGFOD2 OGFRL1 OGG1 OLFML1 OR10H3 OR12D3 ORAI2 ORAI3 ORC5 ORC6 OSBP OSBP2 OSER1 OSGEPL1 OSTF1 OTUB2 OTUD3 OTUD4 OXLD1 OXSM OXSR1 OXTR P2RX7 P2RY13 PABPC1 PACC1 PAFAH1B1 PAFAH2 PAICS PAIP1 PAK1 PAK3 PALS1 PAN2 PAQR4 PARG PARN PARP11 PARP6 PARVB PATZ1 PBX2 PCBD1 PCDH1 PCDH17 PCDH8 PCDH9 PCDHA9 PCDHB6 PCDHGC3 PCGF3 PCID2 PCM1 PCSK1N PCYOX1L PCYT1A PCYT1B PCYT2 PDCD5 PDCD6IP PDE1B PDE3B PDE6B PDGFA PDGFB PDHA1 PDHX PDIA2 PDLIM2 PDLIM4 PDLIM5 PDPR PDS5A PDZD8 PDZRN3 PEA15 PEBP1 PEG10 PEX13 PEX26 PEX5L PFAS PFDN2 PFDN6 PFKFB3 PGAM1 PGAP1 PGGHG PGLS PGRMC1 PHB1 PHB2 PHF3 PHF8 PHGDH PHKG2 PI4K2A PI4KA PIAS2 PIEZO1 PIGB PIGH PIGP PIK3IP1 PIK3R5 PILRA PIN1 PIP4K2B PITRM1 PKN1 PLA1A PLA2G15 PLA2G5 PLA2G6 PLA2R1 PLCL1 PLD1 PLD2 PLEKHA5 PLEKHB2 PLEKHG6 PLEKHM1 PLEKHO1 PLGRKT PLIN3 PLK1 PLK4 PLN PLOD1 PLOD2 PLTP PLXNB3 PMF1 PMM2 PMPCA PNISR PNMA1 PNMA2 PNMT PNP PNPLA4 PNPLA6 POLA2 POLB POLD1 POLD3 POLDIP3 POLE2 POLE3 POLL POLR2A POLR2C POLR2D POLR2G POLR2I POLR2K POLR2L POLR3C POLR3D POLR3G POMP PON3 POPDC2 PORCN POT1 POU3F3 PPA2 PPAT PPCS PPFIBP1 PPIA PPIH PPM1G PPM1H PPOX PPP1CB PPP1CC PPP1R11 PPP1R12A PPP1R12B PPP1R16B PPP1R37 PPP1R8 PPP1R9A PPP2R2A PPP2R3C PPP3CC PPP4R1 PPP4R2 PPP6R3 PPRC1 PRAMEF10 PRCP PRDM1 PRDX3 PRDX4 PRDX6 PRELID3B PREP PREPL PRG4 PRICKLE3 PRIM1 PRKAA1 PRKACA PRKAR1B PRKAR2A PRKCA PRKCZ PRKD3 PRKG1 PRKX PRMT3 PRMT5 PRODH2 PROS1 PRPF19 PRPF31 PRPF39 PRPF4 PRPH2 PRPS1 PRPS2 PRR13 PRRC2A PRRG4 PRSS53 PRUNE1 PRUNE2 PRX PSAT1 PSD3 PSEN1 PSIP1 PSMA1 PSMA4 PSMA6 PSMA7 PSMB10 PSMB3 PSMB4 PSMB5 PSMB6 PSMB8 PSMC2 PSMC4 PSMC6 PSMD13 PSMD14 PSMD3 PSMD6 PSMD8 PSME1 PSME2 PSME3 PSMG1 PSMG2 PSTPIP2 PTBP1 PTBP2 PTBP3 PTDSS1 PTER PTGIR PTGS1 PTK2B PTMA PTN PTOV1 PTPA PTPN13 PTPN14 PTPN3 PTPRB PTPRK PTPRN PTPRO PTPRR PTPRU PTPRZ1 PTTG1 PUF60 PYCARD PYCR1 PYGL PYGO1 R3HCC1 RAB13 RAB27B RAB31 RAB36 RAB5B RAB5IF RABAC1 RAC2 RAC3 RACGAP1 RAD1 RAD51 RAD51B RAD54L RAD9A RAI14 RAI2 RALA RALB RALGPS2 RAN RANBP10 RANBP3 RANBP6 RANGAP1 RAP2B RAPGEF4 RARB RASGRP3 RB1 RBBP4 RBBP7 RBFOX2 RBL1 RBM14 RBM3 RBM34 RBM42 RBMX RBP4 RBX1 RCC1L RCHY1 RCN1 RCOR3 RDH11 RDH14 RECK RECQL4 REEP4 RENBP REPIN1 RER1 RERGL REV1 REXO2 RFC1 RFC2 RFK RFPL2 RFWD3 RFX3 RGCC RGL2 RGS12 RGS16 RGS3 RGS5 RHBDF1 RHBDL1 RHEB RHOA RHOG RIC3 RIGI RIMS2 RIN3 RIPK2 RIPOR2 RIT1 RLIG1 RMDN1 RMND5B RNASE1 RNASEL RNF10 RNF111 RNF114 RNF121 RNF128 RNF13 RNF130 RNF141 RNF167 RNF19B RNF4 RNF43 RNF5 RNF8 RNMT RNPEP RNPS1 ROGDI ROR2 RORA RPA1 RPAP2 RPH3AL RPIA RPL12 RPL13A RPL15 RPL17 RPL18 RPL19 RPL23A RPL26 RPL27A RPL29 RPL31 RPL32 RPL34 RPL35 RPL35A RPL36AL RPL37 RPL38 RPL39L RPL4 RPL41 RPLP0 RPLP1 RPLP2 RPP14 RPP30 RPRM RPS12 RPS13 RPS15A RPS16 RPS17 RPS19 RPS20 RPS23 RPS24 RPS27 RPS27A RPS29 RPS3A RPS4Y1 RPS6KA6 RPS6KB2 RPS7 RPS9 RPSA RRAGD RRAS RREB1 RRM1 RRN3 RRP1B RRP8 RSL1D1 RTCB RTN2 RTN3 RTRAF RUVBL1 RUVBL2 RWDD1 RXRG RYR2 S100A13 S100A8 S1PR1 S1PR5 SACK1E SAFB2 SALL1 SAMHD1 SAP18 SAP30 SAR1A SART1 SCAF11 SCAF4 SCAMP3 SCAMP4 SCAMP5 SCAND1 SCARB2 SCARF1 SCCPDH SCML2 SCN7A SCN8A SCNN1D SCPEP1 SCRN3 SDC3 SDF4 SDHB SDR39U1 SDS SEC13 SEC14L5 SEC24B SEC24C SEC61A1 SEC61G SEC63 SECISBP2L SEL1L SEL1L3 SELENOT SELENOW SEMA4D SEMA6D SENP7 SERPINA1 SERPINB13 SERPINB3 SERPINB6 SERPINE2 SERPINH1 SETD3 SF3A1 SF3A3 SF3B2 SF3B4 SF3B5 SFMBT1 SFN SFRP5 SFXN1 SGCB SGCD SGPL1 SGTA SH2D3A SH3BGR SH3BGRL3 SH3GLB1 SH3TC2 SHCBP1 SHLD2 SHOC2 SHQ1 SIDT1 SIGLEC7 SIGLEC8 SIGLEC9 SIGMAR1 SIM1 SIN3B SIPA1 SIRPA SIRT5 SIT1 SIX2 SKIC2 SLAMF8 SLBP SLC12A5 SLC12A6 SLC12A7 SLC14A1 SLC14A2 SLC16A4 SLC19A1 SLC19A2 SLC22A5 SLC24A3 SLC25A12 SLC25A15 SLC25A3 SLC25A37 SLC25A44 SLC25A46 SLC25A6 SLC26A4 SLC26A6 SLC27A2 SLC27A5 SLC2A11 SLC2A4RG SLC33A1 SLC35A2 SLC35E2B SLC35H1 SLC38A12 SLC38A7 SLC39A6 SLC3A2 SLC41A3 SLC43A1 SLC47A1 SLC4A3 SLC5A1 SLC5A6 SLC6A12 SLC6A8 SLC7A1 SLC7A11 SLC8A1 SLC8A2 SLC9A7 SLF2 SLIT3 SMAD1 SMAD6 SMARCC1 SMARCD2 SMC3 SMC4 SMG5 SMG8 SMG9 SMNDC1 SMPDL3A SMS SMUG1 SMYD5 SNAPC1 SND1 SNF8 SNPH SNRNP25 SNRNP40 SNRPA1 SNRPC SNRPD1 SNRPD2 SNRPD3 SNRPE SNRPF SNRPG SNUPN SNW1 SNX11 SNX13 SNX2 SNX3 SNX6 SOAT1 SOCS2 SORD SORL1 SOS1 SOX3 SOX5 SP1 SPAG5 SPARC SPATS2 SPDL1 SPG21 SPHK2 SPIDR SPOP SPSB3 SPTAN1 SPTBN5 SPTLC2 SREK1IP1 SRGAP2 SRM SRP54 SRP72 SRPRB SRPX SRPX2 SRSF3 SRSF4 SRSF5 SRSF6 SRSF7 SSB SSBP1 SSPN SSRP1 SSX7 ST13 ST14 ST6GALNAC2 ST7 STAB1 STAG2 STAM STAMBP STARD3 STARD5 STAT6 STAU1 STAU2 STC2 STEAP3 STEEP1 STIL STK25 STMN1 STN1 STRN4 STT3A STUB1 STX17 STXBP3 STXBP5L SUCLG1 SUCO SULT2B1 SUN1 SUN2 SUPT16H SUPT7L SUPV3L1 SURF1 SUSD5 SYBU SYMPK SYN1 SYNCRIP SYNDIG1 SYNJ2 SYNPO SYNRG SYT13 SZRD1 TAC1 TACC3 TACO1 TAF10 TAF13 TAF1A TAF1C TAF9 TALDO1 TANK TAP2 TAS2R16 TAX1BP3 TBC1D4 TBCC TBCD TBL1X TBL2 TBX5 TBXA2R TCAF1 TCF12 TCF20 TCN1 TDP1 TDRKH TEAD3 TEDC2 TEF TELO2 TENT4A TES TESC TESK2 TET3 TEX10 TEX261 TEX264 TFAP2A TFB1M TFB2M TFG TFPI TFR2 TGFB1 TGFBI TGFBR1 TGOLN2 THAP11 THBS2 THBS3 THEM6 THOC7 THRA THYN1 TIAL1 TIGAR TIMCC TIMM13 TIMM23 TIMM44 TIMM8A TIMM9 TINF2 TIPARP TJP1 TK1 TKT TLCD3A TLE1 TLK2 TLR5 TLR7 TM2D3 TM4SF1 TM4SF5 TM7SF2 TM9SF3 TMBIM1 TMC5 TMC6 TMCO1 TMED3 TMEM106C TMEM109 TMEM123 TMEM140 TMEM151B TMEM158 TMEM222 TMEM223 TMEM231 TMEM242 TMEM254 TMEM268 TMEM35A TMEM38B TMEM41B TMEM50A TMEM59 TMEM8B TMEM97 TMLHE TMSB10 TNFAIP1 TNFRSF10B TNFRSF12A TNFRSF17 TNFSF14 TNFSF15 TNFSF8 TNIK TNIP1 TNK2 TOMM20 TOMM34 TOP2A TOP2B TOP3A TOR1AIP1 TOR3A TP53 TP53AIP1 TP73 TPGS2 TPI1 TPM1 TPM4 TPR TPRKB TPSAB1 TPX2 TRA2B TRAF1 TRAM2 TRAP1 TRAPPC3 TRAPPC4 TREM2 TRHDE TRIAP1 TRIB1 TRIM13 TRIM15 TRIM23 TRIM25 TRIM26 TRIM31 TRIM32 TRIM36 TRIM9 TRIP11 TRIP12 TRIP4 TRMT1L TRMU TROAP TRPM1 TRPM3 TRPV2 TSC22D2 TSC22D4 TSEN2 TSEN34 TSG101 TSHZ2 TSKU TSLIG3A TSPAN2 TSPAN3 TSPAN31 TSPAN4 TSPYL4 TSR3 TTC12 TTC23 TTN TUBA1A TUBA1B TUBA4A TUBA8 TUBB TUBB3 TUBB4B TUBG1 TUBGCP2 TUBGCP4 TUFM TUSC3 TUT7 TWF2 TXLNG TXNDC9 TXNL4A TYK2 TYMS TYRP1 TYW2 U2AF2 U2SURP UAP1 UBA52 UBAP2 UBAP2L UBE2D1 UBE2D2 UBE2D4 UBE2J1 UBE2L3 UBE2S UBE2W UBE4B UBN1 UBOX5 UBXN1 UCHL1 UCHL5 UCK2 UFM1 UGCG UGGT1 UIMC1 ULK1 ULK2 UNC93B1 UNKL UPF1 UQCR10 UQCRQ URM1 UROS USH1C USO1 USP1 USP11 USP21 USP22 USP27X USP33 USP47 USP48 USP49 USP7 USP8 UTP6 UXS1 UXT VAMP1 VAMP3 VAMP4 VAPA VAPB VASH1 VAV2 VBP1 VCL VCP VCPIP1 VDAC2 VDAC3 VEGFA VIL1 VIP VNN1 VOPP1 VPS37B VPS4A VPS9D1 VRK2 VSIG4 WAC WASF1 WBP1L WDHD1 WDR1 WDR12 WDR3 WDR37 WDR45 WDR45B WDR46 WDR6 WDR91 WNT11 WNT6 WSB1 WSB2 WWTR1 XDH XPO1 YAF2 YARS1 YARS2 YBX1 YEATS2 YKT6 YLPM1 YTHDC1 YWHAB ZBED2 ZBTB17 ZBTB3 ZBTB38 ZBTB5 ZBTB7A ZC3H3 ZC3H4 ZCCHC24 ZCWPW1 ZDHHC4 ZFP2 ZFP36 ZFP36L2 ZFP37 ZFP69B ZFYVE26 ZKSCAN1 ZKSCAN4 ZKSCAN7 ZKSCAN8 ZMPSTE24 ZMYM2 ZMYM4 ZMYND11 ZNF10 ZNF132 ZNF135 ZNF154 ZNF165 ZNF180 ZNF217 ZNF219 ZNF234 ZNF250 ZNF254 ZNF267 ZNF268 ZNF302 ZNF331 ZNF334 ZNF343 ZNF365 ZNF385D ZNF391 ZNF395 ZNF419 ZNF44 ZNF442 ZNF446 ZNF451 ZNF516 ZNF550 ZNF574 ZNF586 ZNF629 ZNF654 ZNF667 ZNF74 ZNF76 ZNF783 ZNF79 ZNF839 ZNHIT3 ZPR1 ZSCAN16 ZWILCH ZWINT
